Gene lists read by software from the paper's tables and supplementary files (Rummagene). Names were converted to human gene symbols, whatever the organism studied; row order is not kept.

Genes (18): CCR1, CD44, CXCL1, CXCL8, IL10, IL1B, IL1RN, IL6, IL6ST, MED24, MMP13, MMP3, SOCS1, TLR4, TMCO6, TNF, VDR, WHAMM
Column: 13148_2020_Article_982.nxml--Gene_promoter
Caption: Changes in gene promoter methylation status have also been shown in blood samples (Table **3**)  Alterations in promoter methylation of selected genes in the blood and buccal mucosa from patients with periodontitisBloodTNFKobayashi et al. [79]IL6VDRIL6STTMCO6IL1RNCD44IL1BWHAMMCXCL1Buccal mucosaIL8Andia et al. [94]SOCS1MMP13MED24CCR1MMP3TLR4IL10SNORD124

Paper: PMC7706209
